Paper: PMC5459756 (part 2 of 2)
Gene lists read by software from the paper's tables and supplementary files (Rummagene). Names were converted to human gene symbols, whatever the organism studied; row order is not kept.

Column: mmc3.xlsx-N3_vs_N4-ID
Genes (2384): ITPR3 APBB2 ANXA1 ANXA4 AEN CHST15 COQ8A SLITRK2 PLSCR3 GAA FRAT1 GALNT14 RRP12 GJA5 ALPK2 XKR4 ERV3-1 TCN2 CAT LTBP3 NAA15 SLC30A4 SOWAHB PPP3CA ZCCHC24 NRXN3 GRINA EMP3 SUGP2 APOD RASGRP2 ABCC1 HPSE SLC38A10 GSC DET1 ROR1 GALNT5 OPN3 RPS23 TRIM59 NEMP1 PRDM16 P4HTM PAPLN NCAPD3 IL27RA PAICS TRIM61 PIAS2 TMTC1 FANCD2 ADGRG1 EFNA3 DFFA LRIG2 TNFRSF19 PCDHGC3 USP13 GATA2 DHRS11 XPO1 TLCD4 DAZAP2 XPR1 UBE2D4 CEP97 STON1 RHOBTB3 FBN3 AP3B2 NDC80 FN1 STX12 MAPRE3 PLEKHO1 LRP12 CCDC47 FAM124A MYBBP1A CHI3L2 GPR157 NIPA2 GTF3C4 DLX3 PRPH FGFR2 CCNI METTL27 NUP155 DDX60L ZNF878 PLAAT4 PCDHGA6 QSOX1 PCDHGA10 CD8B NRTN PLPP3 RECQL4 CDCA3 ZNF493 GPR87 MIS18BP1 PITPNC1 PHLPP2 RNF212 CCDC80 LBX1 TRIM25 GPR162 DNAJC4 LTK TNFRSF10C LMF1 CCDC117 APOBEC3G ZNF585A NIBAN1 NUDT6 HEXA USP30 GDF6 ANKZF1 SMC2 ASXL1 GALC ZNF780B HELLS JAZF1 TIPE1 CIZ1 SQSTM1 PTPN5 PID1 SBK3 LDB2 HDAC7 CMKLR2 EFNB1 PLSCR5 PDZK1 SFXN3 ZNF320 RAD54L COL19A1 IGSF9B DAPP1 NUDT19 MEX3B SPAG8 GTF2IRD2B CDCA5 CTSS TPP1 TBC1D8 KCTD11 MUC13 TMEM144 AQP10 ZGRF1 SLC46A3 WDR3 S100A3 SYTL2 EBF2 EEF1A2 ZSCAN10 CYP27A1 ADM IVD SNX1 EGR1 KIFAP3 PRLR B2M GSN RPL28 ANKH BMP1 SLX4IP HMGA2 HUS1 CLIP3 TRO IFIH1 SLC12A3 DMD FAM184A ZNF793 GEN1 POLD4 ST6GALNAC6 ERMAP PCDHB10 CDH6 SYPL2 GREM2 STK33 GAB1 BCAT2 BRSK1 CKAP2L AJAP1 BCAM LHFPL4 RNF144A FLNC UGT8 IDS METTL24 BTN3A1 CUX2 MTCL1 HGD ELMO1 MYOF HLA-F GBP2 PLAUR DCLK2 KLRB1 LHFPL2 KIF24 EDARADD CECR2 EXOC3 TBL2 TMEM178A TINAGL1 PTK7 MGST2 PGBD5 RAB11FIP4 NDC1 RNF138 L2HGDH ZNF385A LRFN5 HOXB3 COL23A1 CDKN1A TRIM5 ECEL1 CTNNA3 SLC19A3 DLGAP5 CTSH IER5 ZFAND3 MMRN2 ATP6V0A4 NF2 SORD KCNK5 MASP1 POF1B SRMS IL13RA1 H2AC6 STARD10 INHBE TOMM40L SLFN13 SPTLC3 CDKN2B MSX2 SCCPDH KALRN VLDLR ZNF467 CYP1B1 SLC47A1 KIFC1 SLC6A19 CREG1 TMEM92 SLC22A5 DENND5B SPINK1 VWA5A TRIM60 ALPI ZNF625 LAMA3 TSPAN14 GLT1D1 SCUBE3 GPM6B SLC46A1 RUMY4 GJD3 MEX3A AGTPBP1 KLHDC8B DOP1B DTX3L H1-0 FA2H ZNF397 FUT1 NKD1 RANBP17 UGT2B4 POLA1 SKAP2 CAMK2A GEMIN4 AGPAT3 NAA50 FAM43B GAS6 EPB41L3 INTS2 NKX1-2 POLQ JADE1 DLX1 RNF103-CHMP3 MYO1E SGCE IL2RG SYNGR3 LYRM1 SLC39A5 CDKN1C AK1 DMTN TMC4 PDE3B INCENP CD7 CADM4 RHOB KNTC1 PDLIM3 PAM PCDHGA5 OGDHL C2CD4A HSPG2 ACE EPHB6 PCDHGA4 ERVW-1 ZNF578 SIX3 CREG2 SLC35E4 CCDC169 ASMTL VTCN1 RGS3 FGFR3 POLE2 MAPK13 ELOVL7 SLC10A3 ZNF676 MDGA2 ZBTB22 TELO2 DNA2 LRP8 TNFRSF11A SPART COMT SBDS FBXO32 SORL1 ZNF566 ACP5 YBX2 TCEAL1 FDXR SSH3 PRSS23 LCP1 MAK16 MYD88 OAT CAMK2N1 LONRF1 LBX2 CDKL5 UNC13A XPNPEP3 SKA3 GIGYF1 PADI6 NCAPG2 CLIP4 SLFN5 GSTA1 RASSF6 NECTIN4 CACNA2D1 PNPO PLAAT5 PLA2G2A MTARC1 PLCL2 PARP14 SOHLH2 ZSWIM8 PNMA8A ZNF506 DSEL VEGFA MATK SUN2 ZNF253 RNASE4 OXT PEG10 MYOZ1 SUSD3 TMEM200B SORBS1 UHRF1 PI16 CADM1 SYK RNF103 PCDHGB5 MSANTD3 SIL1 PCDHGB6 KHNYN FZD1 SLC27A1 ANKRD33 APOL3 STEAP1 SERPINE1 NAB2 PLEKHA7 NDFIP1 MMP24OS HID1 EXO1 MAGEB16 SLCO2A1 FOXM1 CPXM2 HOMER1 FLT4 PRSS33 DLX2 MSX1 CCND2 ERVH48-1 ISG20L2 ZNF398 CARD16 SH3TC2 SEL1L3 ETS1 TBC1D9 HNMT MYEF2 NNAT CCNJL PLD3 SMAD7 MARCKS BIN1 NPNT MAPK8IP2 NOXA1 PALD1 TMEM64 HJURP CHRD GNPDA1 MAP3K4 SLC12A9 APOBEC3C GIPR BCDIN3D GUCA2A WNT5B ZNF534 E2F8 LARS1 RHOC ZNF107 ZNF580 TGM2 ALPG FBXL7 ZNF677 APPL2 WDR62 S100A1 GLIS3 MLLT3 SCN5A KBTBD11 ADRB3 FAM216A BBS9 ENTPD8 CYB5R1 SHROOM1 MSS51 KNL1 FAT1 CACNA1B IGSF11 RBM19 GINS1 GCNT2 SYP GGT5 CCKBR PLAT ZSWIM6 KCNN1 PPP1R3G PIK3CB TXNDC16 PHACTR1 AK9 TRMT13 MYH15 GPRC5C PGAP4 DPY19L1 POC1B-GALNT4 FAM47E-STBD1 CHEK1 BCL2L2 SCARA3 SHPK NAT10 CALCOCO2 ZNF101 LDHD DUSP4 CLSPN TMEM106C NID2 OSGIN1 GPR160 SSPN ANKRD28 LRRCC1 CDK5RAP2 AP3M2 CACFD1 TDRD9 CALHM5 EPHB3 TTF2 RRAGD EEF1AKMT1 AQP3 FST COL3A1 SERPING1 TMPRSS4 YIPF4 ECM2 TSPAN15 RPS6KA1 GPR37L1 ESCO2 CLDN3 MCM8 ALDH1A3 NFX1 KIF2A SLC43A1 ST7 KCNV1 DNAJC22 PCBD1 JOSD2 WNT10A MYCT1 SLFN12 ZNF57 PIGW SPTB NAA25 IFITM10 CYB5D1 GSTA2 CD79B P3H4 MRM1 HECTD2 MGAT1 ARAP3 DFFB ERO1B ESRP2 SP6 ISL1 ZNF100 ZNF358 ILDR2 CCNI2 THEMIS2 CLN8 ZNF589 AP5B1 HTR1D ADAMTSL2 LLGL2 SRC PDK2 FAM89A FKBP7 CNTLN CCNF FCHO1 CLEC6A MTM1 PCDHGB2 MCM4 MCTP1 SEPTIN8 WDHD1 TDRD7 ZNF703 FOLR1 TBC1D10A ZNF641 ARPIN POFUT3 MAF ZBTB16 MAP3K21 PLEKHH2 NRCAM PTCHD1 SPOP GALNT3 PIEZO1 CLDN7 MYBL1 ACAN LMX1B SHISA8 HEY1 PITPNM3 QTMAN FMR1 CLIC5 FSTL3 SMARCAD1 LARS2 CRAT GLRX FURIN DAPK2 EFHD1 ZNF649 MTSS1 B3GNT8 MYO7A UBE2L6 CXCR5 RALGDS COL1A1 CMBL SMOC1 PROC KLHL4 DNAJA4 PSTPIP2 DLGAP4 STOM NPTX1 TMEM176B TIAM2 GTPBP3 UBE2H PPP1R18 FAT4 FKBP10 RIPK4 CACNG6 FOXI3 ZNF551 CFAP46 PTPRCAP MLC1 LARP4 NCKAP1L PRKG1 TARBP1 PPRC1 ZNF436 MGA EDRF1 TMEM200C MANEAL ZNF791 PAPSS2 MT1G TENT5A GPT2 TMEM263 TRIP13 FTH1 STOX2 ADD2 NOC3L IGDCC4 LGR6 RPS6KA6 STIL MTMR11 CLPS RNPEPL1 S100Z SLC25A37 OTOGL MASTL DOK1 ERBB4 CCSAP CENPI RIPPLY3 ACOT1 PFKFB3 PCDH18 ZNF611 LIN28B CHMP7 PIK3C2B NPTX2 ENPP2 HOMER3 FUCA2 RGL1 SLC41A1 CA2 DKK1 NPFFR2 CATSPERG PROB1 DTX3 FAM89B PCMTD2 GAD2 SACS MYB PLA2R1 TAMALIN TAPBP NQO1 TRIM29 CNTNAP1 MFGE8 DENND1B SLC8B1 FOXE1 GASK1B TGFB2 DDHD2 ACOXL ANK2 HLA-A STRA6 MET LRRC61 ZIC2 FOXN3 FRK PALM3 ZNF350 URB2 SPDL1 ZNF76 XPO4 LBR ALKAL1 TAC3 CTSF DPPA5 DEPDC1B BBIP1 CSF1R FTL NOXO1 ATP8B1 PCDHGC5 MT1M NPR2 TPGS1 CCND1 CUBN BID SYTL1 SGPP1 CDC42EP1 P2RY6 FOXO6 ARHGAP33 CPQ CAB39L CXCL12 SPATA20 SLC7A4 EPS8L3 ATL3 BTN3A2 F2RL1 ARL6IP5 ITGB3 S100A14 BTN1A1 GATA6 PPME1 STRBP NPL GRPEL2 DCP2 EPB41L4B TPPP3 SLC22A11 BLM HOXA3 NIPAL1 CCDC78 TTC39C TMEM120B FBLIM1 ARHGEF10L PCDHGB7 IRF2 CGAS USP3 DERA GNB5 POLR1B PIK3R1 SOWAHA GAS7 RETREG1 SLC25A44 ACBD4 ERCC6L HACD2 ADNP2 ZMYM1 ITLN2 LARGE2 KDR CLDN4 SMO PRSS22 TEX13B CEACAM1 TMEM120A RASGRP1 OIT3 ZWILCH PAX5 SH3RF2 WTIP GATA5 NOP9 AMIGO2 MILR1 YTHDC2 ZFP82 FOXO3 CAMK2D GNG2 ETHE1 P3H1 PALM TGFB3 ARHGAP19 MOSPD1 PNRC1 LMNB2 TXNIP ACVRL1 TCERG1 EIF1AX NUCB2 CHST4 DDX21 TBX2 MSLN HOXA4 IRF8 ATP7A IQGAP2 SPATS2L SLC41A3 CCR10 SOX21 FKBP5 GADD45A PAX7 HCLS1 ACSBG1 PRPS2 SKI NSG1 TMPRSS6 SCPEP1 DONSON RAB32 PDZD4 ZDHHC23 LRRK2 FOXA1 CACNG7 BEST1 LMOD1 VWDE CEACAM6 ZNF486 RACGAP1 HMOX1 LAMC3 MAP2 ZIC3 ITGB6 ADAMTS15 PTPN18 FLRT3 HTR7 NOTUM PPP1R16B DCAF5 OC90 NEK6 A4GALT PDLIM4 IL32 LGALSL ELAC1 GTF2IRD2 ATP8B2 LONRF3 BCL11B TMEM40 CD109 OXCT1 MAFF PFKFB2 PER1 TM9SF1 MBNL2 DRAXIN ULBP1 SYNE4 PLPP6 CSF3R ADGRA2 LEF1 ACOX3 HYCC2 MMP11 POLD3 ABAT PLEKHG3 LRP10 DUSP7 CRLF1 EID3 LPCAT1 NRN1 RND3 PXYLP1 ZNF280A MYSM1 DPH2 HORMAD1 OVOL1 NLGN3 VTN CEMIP2 SNAI3 S100A13 GAL3ST1 NUP205 SOAT2 CELSR3 SLC16A13 ZBTB7B TWIST2 FBLN2 DNAJA3 DDX60 CA11 AK4 TOM1L2 SMC6 SLC25A16 MCTP2 RIMS4 PCGF6 ATP7B TAP1 PTK2B PCDH1 KCNQ2 KIF18B ACP2 ADAMTS10 TP53I3 COL5A2 ADGRF4 ABCA5 BEND4 STIM1 LIMD1 HASPIN L1TD1 FRMD4B GNPAT CDC6 APOL6 ARHGAP45 GPR161 AK8 GFOD1 OTUD6B DSG1 INA PSD3 ESPN TMEM238 AGR3 SCML4 DGCR6 C1RL PAOX KCNJ10 MARS2 MAP7D3 DOK4 TRIM65 SOX11 VPS28 PCYT1B NTRK1 ARHGEF10 ADAMTS5 SFRP1 DNAL4 ITGB4 GK5 PPP2R5A KREMEN1 USP48 SLC1A1 ADGRE2 IL1A DIO3 KCNC3 BHLHE40 TC2N CHD3 GLUL TFAP4 OPHN1 ANXA9 STARD8 AKR1C3 CDH17 DMRTA2 NR2F1 IER5L BCL7C MYOM1 PHLDB3 F5 SEMA5A ACADS ESPL1 DACH1 ZNF808 MRE11 TDRD12 SVIP SLC22A15 AASS PCDHGA7 SIX4 IGSF23 JUN LYPD6B CLDN1 WDR76 PTPRH NUF2 CKMT1B GNG12 UBE2J1 TRPV2 SPIRE1 CD70 CRABP2 DHRS7 C4A ZNF841 ATP6V0A2 APOBEC3F KNOP1 STK40 TMPO SNCG PNP FZD2 DUOX1 MTBP PALLD NDUFAF7 SOCS2 FBXW4 ADAM15 TNFAIP2 MMP2 CD99 GTF2A1 PTPRB MB KRT19 TMC5 TTC27 ORC1 HOXB9 CNTNAP3 TNFSF9 SACK1F MTHFD1 PTH1R SUSD5 GCNT3 ARID5B GSTP1 SCARB2 SULF1 FOXP4 CDH24 PTPRM SELENOP SH2D5 FAM43A TMEM62 PDGFRA FLVCR1 RBCK1 S100P NASP PCDHGC4 NPC1L1 RARA ATP6AP1 ATL2 ZFP64 VIL1 SCAND1 AGAP3 TMEM45A RRAS PBX4 FIBCD1 CDCA2 RAD18 MAP4K1 BNIP3 RHOV DDIAS CIT PLLP LGI2 DTL TOX2 FAM174B GNG4 KIF14 TAGLN3 KIRREL2 BMPR1B EBF4 RSPH3 MSL3 PTPRK SCNN1G PHLDB2 ZNF525 BMP5 PLAAT3 PELI2 AUH NECAB3 DBNDD2 CST3 CEP55 ARVCF NRG1 MR1 BLVRA COL2A1 IFNAR1 EGLN1 PTPN11 KIF23 DNAJB6 SH3BP2 BHLHE41 DNAJC1 ELF1 PRSS36 MNX1 LPAR2 CDH26 GULP1 ME3 FOXJ1 APOBEC3H NAV2 RALB PARP10 PDE12 TENM3 CUEDC2 PSMB9 PDE6G NUP43 ABHD4 RASGEF1A PTGIS ST3GAL6 FAM151A SWAP70 VEZF1 TASOR2 DCBLD1 DDX11 NIP7 SLC39A8 BMS1 CDCA7 PRR11 APH1B EBF3 INPP5F SAPCD2 SHCBP1 SLC35F1 MYRF ZNF215 DSE PRR15L TSGA10IP UTS2R DYNC2H1 ADAMTS7 BBC3 DDR1 RHOF GRAMD1C FOXC1 KIF2C CCNG2 NUSAP1 PRC1 ZNF521 ETV4 MACROH2A2 CFB TTF1 RNASET2 TMOD1 TP53I13 ABHD8 NDRG4 PARP9 WWC3 GLB1L2 ARHGAP11A SFMBT2 CDH2 THEM4 PTMS CSMD1 TP53INP1 C13orf42 TNXB MAP3K12 MXD1 FYTTD1 SPIN1 CEND1 ELN KLHL30 CLEC2L GADL1 ZNF880 ARMCX3 SAMD14 RARRES2 SH2D4A PSMB8 IGF2R SPSB4 AHR ASXL2 BACE1 IRF6 HERPUD2 ABHD14A EPS8L2 PCSK6 ZNF316 MEAK7 SLC13A4 LBH UTP25 ADAM8 APOL2 PDCL2 ZNF853 ZHX2 VRTN TUBA1A MACROD1 F2R PLEKHF1 PLCL1 LMO2 TSPAN3 SLCO2B1 PUS7 ECM1 TGFBR2 MARVELD2 MPZL3 ENDOV FOXO4 RIN1 C2 TBXA2R BTBD19 GATM EPHX4 PRXL2A KCNQ3 AOC1 GABRB3 PROM1 TBX1 ITPRID2 TENT5C FAM81A DNAJC6 MACROH2A1 H1-2 PDGFRB B3GALT4 MYLK RTL5 RNASE1 ABCG1 MAML3 SLCO4C1 LPGAT1 AIP GTSE1 POSTN HS3ST1 C1QTNF6 IRX3 VILL CLU CD3G PALS2 PRELP APLNR PSME1 CDC50A SCMH1 ZC4H2 SPOCK3 CST2 PLA2G12B LTBR ABHD12 SELENBP1 ZCCHC3 HIP1 CCNA1 ARHGEF1 CACNB3 F2RL2 SYNJ2 DEPDC7 ABCC2 FHDC1 ITGA3 LPIN2 POLR1G MTR IL17RC LIPG ARHGAP6 KITLG EDDM3B RNF217 PASK MEIS3 FAT3 ANXA2R TM7SF2 HCN4 PRR15 CPNE5 ECT2 HHLA2 CCDC169-SOHLH2 WFIKKN1 E2F7 TBX18 USP36 ZNF600 SPATC1L SOX4 SMARCA1 CNR2 MYO3A IL6 SLC38A5 PSAP BRCA1 PI4K2B DAB2 HAUS5 ELAVL3 WFDC2 ZDHHC2 IGF1R DHTKD1 FAM120C CHORDC1 AKAP12 FLT1 SERPINB1 ATP1A3 COL12A1 NOL6 EPHX3 USP18 MPZL1 NLRP12 MED12 FUCA1 GSTK1 THEM6 RAB25 SALL3 RRM2 ZNF229 NENF ADAM23 LMBRD1 ATP2B1 PIM1 PPARGC1B PCDH10 DYSF AIG1 MTMR9 GPX2 COMP SETD7 SIX1 HMGCL LYN SYDE2 GREB1L RFWD3 SURF6 HOXC4 ATG16L1 PLAC8 MAP6 EBI3 TOP2A DPP7 IGBP1 NCAPG APOBEC3A OSBPL10 SLC39A10 NKX2-3 PIK3IP1 TMEM164 CNKSR3 GPR39 PCDH7 NFATC2IP PRKX MGAM CHGA ACOT2 SDC1 HLA-C SEMA3C PPM1K HPCAL4 TBC1D24 SERPINB9 EMP1 SUMF1 PLA1A TIMM21 TLE2 RCSD1 ZNF208 SATB1 FNIP2 AKR1C2 SIRT1 MINDY1 SLC25A6 TPX2 ABHD14B DEPDC1 BRINP1 URB1 DPP6 BMP2 TP63 SOX5 WDR13 SLC6A9 CYP26B1 ORAI3 FGF2 ZNF675 SPTBN2 IFI27 NUTM1 PPM1L IL11 DDI2 ATP2C2 SUSD1 JPH4 ZFPM1 CPEB2 ZNF629 CEP44 IGFBP5 GRN SECTM1 ACBD7 DNMT1 FOSL2 CDC25A SLCO1C1 SPHK1 SERTAD2 SCRN2 GPNMB EFS IL17REL HAAO CXXC4 P3H2 CD276 TIPARP GART DLL1 CCDC152 XRCC2 NRP1 TNFRSF10B ZFP42 PRAME FOXH1 GUCY1A1 NT5C3B EFNA1 ME1 RHOBTB2 LGR5 CTSZ CRMP1 PHAX FOXP1 HERC5 FOXA2 ZNF185 RUMY1 DSCC1 DGKQ BUB1B TMBIM1 C1QTNF9 SEMA4F CNMD FSTL1 DTNA RAP1GAP2 WNK2 HGSNAT TMEM176A IGSF9 CALB1 CUL4A AXL FEZ1 RGS16 WNT4 USP51 SLC7A7 VAT1L CHAF1B SOX14 CLGN KIF19 RND1 PRDM14 PDPR NAPB PDE4D RIPOR1 ZNF581 PIP4P2 SPOCK2 PCDHB11 ID3 SLITRK1 MT1H CYB5D2 POU2AF3 BOD1L1 SPARC DKK3 NOM1 RNF223 GPRC5A SCUBE1 ZNF695 KLHL26 TTC9 NDRG2 EYA1 PLA2G4C PLEKHB2 MOV10 TFF3 TICRR CGNL1 DDX53 SLC49A4 PRTG MXI1 ERAP1 BAG4 SCN8A PCDHGA9 PRKCA MXD4 ZNF257 PLA2G4F ADGRG2 CBX4 RAB3B PCBP4 QPCT LYRM7 S100A4 ZNF524 SPHK2 ZNF69 MAP3K15 MELTF PCED1A DARS2 BHLHE22 PTHLH SIRPA SCD5 EXOC3L1 CFC1 ZNF93 MGAT5 TSR1 ATP12A U2SURP GADD45G SERPIND1 MAGEF1 USP27X EEPD1 ZNF488 BTBD2 PCDHGA11 DMBX1 PTPRN KIF1B CHAF1A CRYBG2 HAUS6 ZNF331 MCM10 MGLL USO1 GIPC2 C2CD4B COL4A5 PYCARD PARD3B PRKAR2B RFC5 SENP2 AFG2A MDC1 THNSL2 EFCC1 HBEGF TMEM216 BCAS4 ZNF740 F10 CRYL1 TACC3 PLAAT2 LRRN4 DHX33 EXD3 TMEM45B ZHX1 COL9A3 CEP192 CENPA PCDHGB4 PHLDA1 LOXL1 PCDHGA3 S100A16 AMHR2 GAREM1 FMOD OGA SARM1 SHH TEAD3 MPV17L PFAS TRERF1 TRIM16 MYH7B LYRM9 DCTN5 SP110 EPHA2 FGD4 RTL6 ENTREP3 KCNG3 CMTM7 NR6A1 PCDHGA2 CERS2 SULT4A1 MAFB TCOF1 SEPTIN6 FBXL13 PIEZO2 CITED2 AURKA DHFR SOX6 MCF2 CDKL2 IPMK TLX2 SLC16A4 RBM25 NPY1R UNC93A CKMT1A KIF15 YPEL5 RAP1A LAMA1 RFLNB ZNF728 SLIT2 INPP1 TMT1A HHAT COL4A6 ZNF219 PLK2 RAB27B E2F3 MXRA7 TCIRG1 RAB17 MAP7D1 MANSC1 ISLR2 LYPD6 LAMA4 PLK3 IL17RD TCF19 DGKE CAPN2 COL7A1 PPFIBP2 RHOD SYNPO NPR1 COL6A1 KMO CARMIL2 ETFA TCF7 TONSL OGFRL1 ELOVL2 OLAH CSGALNACT1 NRAP EMILIN2 PROS1 CHST8 HS3ST6 SERINC5 PLXNC1 SBNO1 FANCB ARHGEF3 IL10RB FSD1 TROAP CDKN2A UTP15 WNT6 NRP2 CNGA4 METTL16 SLC52A1 ZNF114 GRK5 CEACAM5 ITGA5 CNN1 GRID2 QTRT2 LHFPL7 FAM161A PTH2 TMEM33 LGALS3 SLC5A5 PCGF5 ZCCHC8 LRRC4 ZNF607 PHC2 CDCA8 EML1 CA4 SMTNL2 ZNF502 KCTD9 CTSE TBC1D23 OAF EXPH5 SLC41A2 SESN1 NFIX CRIM1 VWF IRX2 COL11A2 ZNF844 REST CHSY1 SCAMP5 TMEM14A HLA-B TDRD1 SPAG5 MYCN TERF1 FRZB SLC35D2 OXNAD1 G2E3 BAMBI CD59 POP1 H2BC12 DROSHA ZDHHC8 MYC ZNRD2 JPH1 ZNF560 ORAI2 ANKLE1 HNF1B NOTCH2 NEDD4 ITPR1 SGO1 BTG1 DUSP1 SKIL HLTF DSN1 ASPHD1 GSTA4 FRAT2 ZNF468 BTG2 BRIP1 CDC25C ADCY3 HCAR2 DNPEP LGALS9 CFAP263 RGS9 ZNF850 IGFBP4 MBOAT1 TKTL1 KIT STON2 ALPP DGKA DOCK4 INSL4 FGF4 TTC39A TNFRSF10D MSR1 DDX27 PCDHGA12 HMMR RNF125 CTNNBIP1 CMTM4 PIK3R3 SLC48A1 DUSP5 GTF2H3 CDH5 RRAD NEFL DBF4 PTOV1 MFSD6 SAMD10 LGALS2 PTPRS NCAPH PTP4A3 RHOU PKIG GPX8 CRELD1 SULT2A1 PAQR8 PGAP1 ZNF492 SUFU PDCD4 IGFBP6 SHF SQOR AP4E1 GFY IMPDH1 BARD1 SLC2A5 PROM2 FUT3 TIMP1 DNMT3B ACHE TRPM6 ASXL3 ZMAT3 ANP32E CHMP3 MXRA8 MMS22L ACO1 NLRC5 TM4SF19 HPX ARIH2 DENND1A KCNG1 SMPD1 CLDN19 SPC25 ANO9 ITGA9 HES1 SVBP ATF3 MDN1 DNPH1 EOGT KCNN4 ZNF121 AKR1C1 SELENOI KCNB1 BNC2 CDC42EP3 DHX37 NFATC4 DNAH11 PITX1 S100A6 ARRDC4 FMNL2 IRF1 DSG3 PGF ZFYVE28 ITGAV LIG3 DDC PLS1 DIAPH3 ACSL1 ABCB6 ALDH1L2 PCDHGA8 PHOSPHO1 CILP ZBTB11 PRRG2 MPHOSPH9 ADAMTS18 NEK2 OMA1 COA7 FZD7 INSR MDFI SETBP1 GAL3ST4 PDZRN3 EHBP1L1 CNTFR FAM110D CCP110 LRRC4B DPP10 PTGES EPHX1 SLC35B2 ZNF778 MICB PIF1 H4C9 YAF2 SLC40A1 NOS3 SYT14 TEN1 TRIB2 SLC7A2 WDR36 CSF2RA CORO1B LSG1 PIK3R4 DGKD PCDH20 SCN7A NRGN POLR3G GPAT3 STX3 TTC38 CITED4 CAPN3 PLK4 AFAP1L1 PON2 B3GNT5 CLDN11 PPP1R9B DYRK1B TRIM43 RNF168 RAD51AP1 APOL1 CDX1 NOLC1 VASH2 DGAT2 UAP1L1 DNAH2 ZSWIM5 REPIN1 SERPINF2 MYLIP RUMY2 ZNF263 PPAT SHISA2 PROCR SCEL SH2B3 PDPK1 KLF2 RTBDN ITM2C ZNF614 KCNE5 HOXB2 FAM78B FANCI DPEP1 RAI1 C1QL2 SLC22A23 THBS3 PCDHGA1 GLCCI1 FBXO36 SALL2 MIMS2 GINS4 ARHGEF40 H2BC21 SUSD2 COLGALT2 PBLD NFASC TMEM98 CCDC92 TGIF2 ARAP2 B4GALNT2 SACK1D ST6GALNAC1 IKBKE FREM2 HEY2 DPP4 FAS MICAL2 IFI16 PELI3 MATN2 CDK6 DOCK9 RAMP1 ATAD5 THSD4 BCL11A ALDH1A1 ANLN KANK4 FGF12 HES6 RNF19B DSC3 ACSL5 RBM28 CCDC8 TRIM55 SUGCT KIF11 PDP2 SGO2 NFIB ADGRG6 MLXIPL SMDT1 JAG2 C5 CLCF1 HPS3 SP100 ENG PTPRR SPON2 BUB1 CAMKV H6PD RIGI HHLA1 HLA-DRB5 RAB22A CST1 ARRB1 KLRC2 MUC5B SPRED2 RRS1 HS3ST3A1 GALNT4 ITPKA AGO2 RBM20 VAV3 L1CAM KCNK10 NANOG B4GALT1 ZNF273 AMBN NUP153 PLCD1 MAL ANG IDH3A RPS6KA3 MUC1 GPRIN2 ZNF829 COL17A1 DSC2 HSD17B14 ALOX5 SPON1 PKDCC TUFT1 CLPX BMF DNAH10 PRIMA1 PDCD11 GAN MYOM2 TRIM14 TXLNG IRF4 PRR36 FAM114A1 CDCA7L IFI6 TEX11 REXO4 ADA SYTL4 BEX1 CPAMD8 FOXP2 BEND7 CCNA2 IL34 NR5A2 IGSF1 ARL4D IGF1 CRB2 ZC3H12C AARS2 VANGL2 CENPK FKBP1B FBXO5 P4HA2 MTRR RAB4B MLLT11 PDXK DPPA3 KIF20A ZNF32 LYZ GDF15 SLC29A4 RPL13A TES PCDHGB3 SMARCD3 WNT2 ANKRD24 PCSK1 USP31 ZFP28 IRX5 GABRQ YPEL3 EPSTI1 AMOT LRP2 HLA-DRB1 NEFH SYCP2 SMAD3 PCDHGB1 FBXO45 LAMB2 PLP2 DCLK1 BMP8B LIMS2 KLF17 B4GALNT3 H2AC25 SOCS3 GPSM1 GDAP1 PRUNE2 MARCHF9 SFN MECOM JUP ZBTB7C ARHGDIB ATCAY GNPTAB RBBP8NL GXYLT2 RCOR2 NBEA HRK EPHA4 LDLRAD2 ABRAXAS1 FILIP1L APOBEC3B KLK6 SLC27A2 KIF4A TICAM1 WDR43 GRHL1 KLHL5 MVP LZTS2 RRP1B CRIPTO GLTPD2 PEAK1 CLEC16A TYMP TNNT3 EPCAM UTP20 ADGRB2 TCERG1L BOLA1 LGALS12 PLXDC1 EPHB2 SMC4 PRKCQ DLX4 NR2F2 COL4A2 CBLB OTUD4 MTFR2 SLC6A20 TMEM187 HTR2C PPM1H GATA3 CDC7 TBC1D16 CREB3L3 TSC22D1 USH1C INSM1 PLEKHA6 ADCY6 SASS6 MELK
